Source: Rummagene, which extracts columns of genes from supplementary tables. Genes are given as human symbols even where the study used another organism, and not in the table's order.

Genes (2222): A1BG, AAK1, AAMDC, AARSD1, AATF, ABCA10, ABCA12, ABCC12, ABCC5, ABCC8, ABCC9, ABCG2, ABHD11, ABHD14A, ABHD14B, ABTB1, ACADL, ACADS, ACADVL, ACAN, ACAP1, ACAT1, ACE2, ACO2, ACOT8, ACOX3, ACSF2, ACSF3, ACSM1, ACSM3, ACSM5, ACSM6, ACSS1, ACSS2, ACTL6A, ACTL6B, ACTL8, ACTN1, ACTR3, ADA, ADAM10, ADAM12, ADAM17, ADAM28, ADAM8, ADAMTS12, ADAMTS13, ADAMTS14, ADAMTS15, ADAMTS2, ADAMTSL1, ADARB2, ADCY8, ADCYAP1R1, ADGRD1, ADGRF4, ADGRG3, ADGRL4, ADH7, ADHFE1, ADIRF, ADORA2B, ADPRHL1, ADRA2B, ADRB2, ADRB3, ADTRP, AFF3, AFM, AGFG1, AGPS, AGT, AJUBA, AKR1A1, AKR1C1, AKR1C2, AKR1C3, AKR1C4, AKR7A3, ALB, ALCAM, ALDH16A1, ALDH1A1, ALDH3A1, ALDH3B2, ALDOB, ALDOC, ALKBH3, ALKBH6, ALKBH7, ALOX12B, ALOX15, ALPK2, ALPP, AMHR2, AMIGO2, AMPD1, AMT, AMTN, ANAPC11, ANAPC15, ANG, ANGPT2, ANGPTL3, ANGPTL6, ANKRD18B, ANKRD22, ANKRD24, ANKRD29, ANKRD30A, ANKRD31, ANKRD53, ANKRD65, ANKRD9, ANLN, ANO7, ANTKMT, ANTXR1, ANXA1, ANXA4, ANXA8L1, AP1AR, AP1M2, AP2S1, APBB1, APC2, APLN, APLP1, APOA1, APOA4, APOB, APOBEC2, APOBEC3F, APOC3, APOH, APOL4, APRT, AQP10, AQP2, AQP4, AQP8, AR, ARHGAP11A, ARHGAP39, ARHGDIG, ARHGEF28, ARHGEF37, ARL6IP4, ARMC12, ARMC5, ARPP21, ARSA, AS3MT, ASAH2, ASB1, ASB10, ASB11, ASCC2, ASCL1, ASCL2, ASIC4, ASPDH, ASPHD1, ASPM, ASPN, ASPNAT, ASPSCR1, ASTN1, ATAD2, ATCAY, ATG101, ATG4D, ATG9B, ATOH8, ATP11A, ATP13A3, ATP13A5, ATP2A3, ATP4A, ATP4B, ATP6V0B, ATP6V0D1, ATP6V1C2, ATP8A2, AUNIP, AURKA, AURKAIP1, AVPR2, AZGP1, B3GAT1, B4GALNT2, B4GALNT3, B4GALNT4, B4GALT5, BAAT, BAD, BAIAP2, BAMBI, BARX1, BCAN, BCAT2, BCHE, BCKDHA, BCL6B, BCL7C, BCL9L, BEND5, BEX5, BFSP2, BGLAP, BGN, BHLHE41, BIRC7, BLOC1S1, BLVRB, BMP1, BMP5, BOLA2B, BORCS6, BRMS1, BSCL2, BSG, BTBD16, BUB1, BUB1B, BUD31, BYSL, BZW1, C11orf52, C12orf57, C16orf89, C17orf107, C17orf78, C19orf25, C19orf33, C1QL1, C1QTNF3, C1orf115, C1orf122, C1orf167, C20orf202, C22orf23, C2CD4A, C2CD4B, C3orf18, C6, C6orf58, C7orf57, CA10, CA11, CA4, CA9, CAB39L, CABP1, CACFD1, CACNA2D2, CACNA2D3, CADM2, CADM3, CALCRL, CALML5, CALU, CALY, CAMK2B, CAMSAP3, CAP2, CAPN13, CAPN8, CAPN9, CAPNS1, CAPS, CARD14, CARNS1, CBFB, CBR1, CBS, CBX8, CCBE1, CCDC106, CCDC107, CCDC110, CCDC12, CCDC149, CCDC152, CCDC159, CCDC181, CCDC57, CCDC61, CCDC88B, CCKAR, CCKBR, CCL2, CCL25, CCL4L2, CCN4, CCN5, CCN6, CCNA2, CCNE1, CCNJ, CCNJL, CCNP, CCR1, CCR10, CCR8, CCS, CD109, CD1A, CD274, CD300C, CD300E, CD300LG, CD320, CD3D, CD44, CD55, CD7, CD80, CD9, CD93, CDC25B, CDC34, CDC42EP5, CDC6, CDC7, CDCA2, CDCA5, CDCA7, CDCA8, CDH11, CDH13, CDH19, CDH2, CDH20, CDH22, CDH3, CDHR5, CDK1, CDK2, CDK5RAP3, CDKN1C, CDKN2A, CDKN3, CEACAM6, CEACAM7, CEL, CELA3A, CELA3B, CELF4, CELSR3, CEMIP, CENPA, CENPF, CEP55, CFAP157, CFAP410, CFAP99, CFD, CGNL1, CHAC1, CHAD, CHADL, CHCHD10, CHCHD5, CHCHD6, CHGA, CHGB, CHI3L1, CHIA, CHID1, CHKB, CHLSN, CHMP1A, CHMP2A, CHMP6, CHN1, CHRDL2, CHRM3, CHRNA1, CHRNA4, CHST1, CHSY3, CIDEA, CIDEB, CIDEC, CILP2, CIMAP3, CINP, CIRBP, CISD3, CITED4, CKAP2, CKAP2L, CKB, CKM, CKMT2, CLCA1, CLCNKA, CLCNKB, CLDN1, CLDN16, CLDN2, CLDN4, CLDN6, CLEC3B, CLEC4G, CLEC5A, CLEC6A, CLEC7A, CLIC3, CLIC6, CLN3, CLPP, CLTB, CLU, CNGA1, CNGA3, CNTD1, COA3, COA8, COASY, COL10A1, COL11A1, COL12A1, COL17A1, COL1A1, COL1A2, COL23A1, COL26A1, COL2A1, COL3A1, COL4A1, COL5A1, COL5A2, COL5A3, COL6A3, COL8A1, COL9A1, COMMD1, COMMD4, COMMD6, COMMD9, COMTD1, COPE, CORT, COX14, COX17, COX4I1, COX4I2, COX5B, COX6A2, COX6B1, COX7A2, COX7C, CPA1, CPA2, CPB1, CPLX2, CPNE4, CPNE7, CPO, CPTP, CPXM1, CPXM2, CRABP2, CRACR2B, CREG2, CRISPLD1, CRYBA2, CRYBA4, CSF3R, CSGALNACT2, CST1, CST2, CST3, CST4, CSTA, CT83, CTHRC1, CTIF, CTNNBL1, CTRB2, CTSB, CTSF, CTSK, CTSL, CTSS, CTSV, CTU1, CUTA, CUX2, CWH43, CXADR, CXCL1, CXCL10, CXCL11, CXCL14, CXCL16, CXCL3, CXCL5, CXCL6, CXCL8, CXCL9, CXorf49, CYB5R1, CYBB, CYFIP2, CYP11A1, CYP19A1, CYP27B1, CYP2B6, CYP2C8, CYP2R1, CYP2W1, CYP3A4, CYP3A5, CYP4F12, CYP4F22, CYSTM1, DACH2, DAGLA, DBP, DBT, DCAF12, DCAF12L1, DCLRE1B, DCSTAMP, DCTN1, DCXR, DDIAS, DDN, DDT, DDTL, DDX25, DDX49, DEAF1, DEFA5, DEFA6, DEGS2, DEMA1, DEPDC1B, DERL3, DGCR6L, DGKD, DGKK, DHCR24, DHRS11, DHRS4L2, DHRS7, DIO2, DISP2, DKK1, DKK2, DLEU7, DLGAP2, DLGAP5, DLK2, DLL4, DLX4, DLX5, DMAP1, DMBX1, DMRTA1, DMRTC1B, DNAAF1, DNAAF3, DNAJB2, DNAJC17, DNAJC4, DNASE1, DNER, DNM3, DNMT3B, DPM2, DPM3, DPP6, DPP7, DPPA4, DPT, DRC1, DRC10, DRC12, DRC5, DRD5, DSCAML1, DSCC1, DTL, DTNB, DUOX1, DUOXA1, DUSP10, DUSP14, DUSP15, DUSP19, DUSP26, DUSP9, DYNLRB2, E2F3, E2F7, ECE2, ECEL1, ECHDC2, ECHDC3, ECHS1, ECI1, ECI2, ECRG4, ECSIT, ECT2, EDARADD, EDF1, EEF1A2, EEF1D, EFNA3, EGFL6, EGLN2, EIF2B4, EIF2S1, EIF3G, EIF3K, EIF3L, EIF4EBP1, EIF4EBP3, ELFN1, ELFN2, ELK4, ELMO3, ELOVL2, ELOVL5, EME1, EMILIN3, ENC1, ENDOG, ENDOV, ENHO, ENPP5, ENPP6, ENPP7, ENTREP1, EPHA2, EPHA5, EPHB2, EPHB6, EPHX1, EPHX4, EPN1, EPN3, EPPK1, EPSTI1, ERBB4, ERCC6L, ERLN, ERO1B, ESM1, ESRRB, ESRRG, ETFB, ETNPPL, ETV2, ETV4, EVA1A, EXD3, EXO1, EXOC3, EXOC3L4, EZR, F11, F12, F2R, F2RL2, F5, FA2H, FAAH, FABP1, FABP2, FABP3, FABP4, FADS6, FAH, FAHD2B, FAM107A, FAM110D, FAM131B, FAM135B, FAM149A, FAM174B, FAM174C, FAM180B, FAM193B, FAM20A, FAM222A, FAM229A, FAM229B, FAM3B, FAM81A, FAM91A1, FANCB, FANCI, FAP, FASTK, FAT1, FAU, FBLL1, FBP1, FBXL13, FBXL15, FBXO16, FBXO32, FBXO41, FBXW7, FBXW9, FCER1G, FCGBP, FCGR2A, FCGR3A, FERMT1, FEZF1, FGF23, FGG, FGR, FHIT, FIGNL1, FIS1, FJX1, FKBP10, FKBP11, FKBP1B, FKBP2, FKBP8, FKBPL, FLG2, FMO5, FN1, FN3K, FNDC1, FNDC5, FOLR1, FOXA3, FOXC1, FOXD1, FOXD2, FOXJ1, FOXN2, FOXP3, FPR1, FPR2, FPR3, FREM3, FRMD1, FRS2, FSCN1, FST, FUT9, FUZ, FXYD1, FXYD3, FXYD4, G6PC1, GABARAP, GABRB2, GABRD, GABRP, GABRQ, GAD1, GADD45G, GAL, GAL3ST2, GALK1, GALNT15, GAMT, GASK1B, GATB, GBGT1, GBP1, GBP5, GBP7, GC, GCAT, GCHFR, GCK, GCNT2, GCNT4, GDAP1L1, GDF15, GDPD2, GDPD3, GEM, GFUS, GGH, GGT1, GHR, GHRL, GINS1, GINS4, GIP, GJA1, GJB2, GJB3, GJB4, GJB5, GJB6, GJB7, GJC3, GK, GLDN, GLOD5, GLUL, GLYATL1, GMPPA, GMPR, GNAZ, GNE, GNG4, GNG7, GNMT, GNPDA1, GNRH2, GPAA1, GPAT3, GPATCH3, GPER1, GPHA2, GPIHBP1, GPM6A, GPNMB, GPR12, GPR146, GPR150, GPR155, GPR158, GPR176, GPR179, GPR25, GPR3, GPR62, GPR84, GPRC5A, GPRC5C, GPRIN1, GPRIN2, GPS1, GPT, GPT2, GPX3, GPX4, GRB14, GREM1, GRHL1, GRIA3, GRIA4, GRIK3, GRIN2A, GRIN2D, GRIP2, GSDMC, GSDMD, GSG1, GSG1L, GSN, GSTA1, GSTA2, GSTA3, GSTM2, GSTM3, GSTM5, GSTO2, GSTZ1, GTPBP6, GUCA1C, GUCA2B, GUCY2D, H1-10, H1-2, H2AJ, H2BC18, H3C10, H4C8, HACL2, HADH, HAPLN2, HAPLN3, HAPLN4, HAVCR2, HBA1, HBA2, HBG2, HCAR2, HCAR3, HDC, HDHD3, HEMK1, HENMT1, HEPACAM, HES2, HEXD, HEXIM2, HEYL, HHEX, HID1, HIF1A, HIF3A, HILPDA, HINT2, HIP1R, HMGCL, HMGN5, HMOX2, HMX3, HOMER2, HORMAD1, HOXA1, HOXA10, HOXA11, HOXA13, HOXA9, HOXB6, HOXC10, HOXC11, HOXC6, HOXC8, HOXC9, HPCAL1, HPCAL4, HPD, HPGD, HPN, HRH2, HS3ST2, HS3ST3A1, HS3ST4, HSCB, HSD11B1, HSD11B1L, HSD17B8, HSPB9, HTR1E, HTR4, HYI, IBSP, ICAM1, ICAM2, ICAM5, ID4, IDO1, IFFO2, IFI27L1, IFI27L2, IFIT2, IFRD2, IFT20, IFT27, IGF2BP3, IGFALS, IGFBP1, IGFBP2, IGFBP6, IGFBP7, IGL, IGLL5, IL11, IL11RA, IL13RA2, IL17RB, IL17RC, IL17RE, IL18BP, IL19, IL1A, IL23A, IL4I1, ILDR1, INAFM1, INCENP, INF2, INHBA, INHBB, INPP5J, INSRR, INSYN2B, IQGAP3, IRAK2, IRX3, IRX6, ISM1, ISOC2, ITGA2, ITGAX, ITGB8, ITIH4, ITIH5, ITLN2, ITPKA, ITPRID1, IYD, IZUMO4, JOSD2, JPH1, JPH4, JRKL, JSRP1, KAZALD1, KCNA1, KCNA2, KCNAB1, KCNC3, KCNE2, KCNE3, KCNH7, KCNJ11, KCNJ12, KCNJ13, KCNJ15, KCNJ16, KCNJ6, KCNK13, KCNK9, KCNQ1, KCNQ3, KCP, KCTD16, KCTD8, KDM1B, KHK, KIF11, KIF14, KIF18A, KIF18B, KIF1A, KIF20A, KIF23, KIF24, KIF26B, KIF2C, KIF4A, KIFC1, KIRREL2, KISS1, KLF15, KLF2, KLHL23, KLHL29, KLHL34, KLK10, KLK11, KLK6, KLK7, KLK8, KLKB1, KLRC1, KPTN, KRABD1, KREMEN2, KRT15, KRT16, KRT17, KRT20, KRT23, KRT24, KRT32, KRT6A, KRT6B, KRT7, KRT80, KRTAP5-1, KRTAP5-2, LACTB2, LAIR2, LAMB2, LAMB4, LAMC2, LAMP3, LAMTOR2, LAMTOR4, LARP6, LBH, LCN10, LCN6, LCP2, LCT, LDHB, LDHD, LDLRAD2, LDLRAD3, LEF1, LEFTY1, LENG1, LEPR, LGALS9B, LGALS9C, LGI1, LGI2, LGR5, LGR6, LHB, LHFPL4, LHFPL7, LHPP, LHX5, LIF, LIFR, LILRB4, LIMS2, LIN9, LINGO1, LINGO2, LIPF, LIPG, LMF1, LMNB1, LMX1A, LMX1B, LOC102724197, LOXL2, LRFN2, LRFN4, LRP1B, LRP8, LRRC14B, LRRC15, LRRC17, LRRC3B, LRRC75B, LSM14A, LTC4S, LTF, LTK, LUC7L3, LUM, LURAP1, LURAP1L, LVRN, LY6H, LY75, LYN, LYPD1, LYPD3, LYPD6B, LYVE1, LZTS1, MACC1, MACROD1, MAD2L1, MAGEA3, MAGIX, MAL, MAN1B1, MAN2A2, MAP2K2, MAP3K6, MAP6, MAP7D2, MAPK15, MAPK8, MAPRE3, MARS2, MAST4, MASTL, MATK, MATN3, MATN4, MBD3, MBOAT4, MCAT, MCEMP1, MCM2, MCM4, MDFI, MDGA2, MDH1, MDP1, MED16, MED25, MEI1, MELK, MEP1A, MEST, MET, METTL16, MEX3A, MEX3B, MFAP2, MGMT, MICALL1, MICB, MICOS13, MID1, MIF, MIMS1, MIOX, MKI67, MLLT11, MMEL1, MMP1, MMP10, MMP11, MMP12, MMP13, MMP14, MMP15, MMP27, MMP28, MMP3, MMP7, MMP9, MPDU1, MPG, MPND, MPPED1, MPST, MRAP2, MROH7, MROH8, MRPL1, MRPL12, MRPL23, MRPL27, MRPL28, MRPL41, MRPL51, MRPL52, MRPL53, MRPL54, MRPL55, MRPS11, MRPS15, MRPS24, MRPS34, MS4A10, MSC, MSH2, MSLN, MSR1, MT-ND6, MT1A, MT1E, MT1F, MT1G, MT1M, MT1X, MT3, MTBP, MTCP1, MTFP1, MTFR2, MTG1, MTTP, MTX1, MUC1, MUC13, MUC5B, MUSTN1, MVB12A, MVD, MXRA5, MYB, MYBPC3, MYG1, MYL2, MYL3, MYL4, MYL7, MYO1A, MYO1B, MYO3A, MYOC, MYOF, MYRIP, MZT2A, MZT2B, NAA38, NAA50, NACAD, NAMPT, NAPRT, NAPSA, NARF, NBAS, NBPF12, NCAPD3, NCAPH, NCF2, NCMAP, NCOR1, NCS1, NDC80, NDST3, NDUFA10, NDUFA11, NDUFA13, NDUFA2, NDUFA3, NDUFA6, NDUFA7, NDUFA9, NDUFB10, NDUFB11, NDUFB2, NDUFB7, NDUFB8, NDUFB9, NDUFS3, NDUFS5, NDUFS6, NDUFS7, NDUFS8, NDUFV1, NEB, NECAB2, NECAB3, NEDD4L, NEFM, NEIL3, NEK2, NELFE, NEMP1, NENF, NETO2, NEU4, NEURL3, NEUROD1, NEUROD6, NFE2L3, NFKBIL1, NHERF1, NHERF2, NICOL1, NID2, NKAIN4, NKD2, NKX2-2, NKX6-2, NME3, NMRAL1, NMRK1, NOPCHAP1, NOSIP, NOSTRIN, NOTCH1, NOVA1, NOX4, NPAS1, NPAS3, NPDC1, NPRL2, NPSR1, NPW, NPY5R, NR1H3, NR1H4, NR1I3, NR2F6, NR6A1, NRARP, NRG2, NRP2, NRTN, NRXN1, NSMCE1, NT5C, NT5DC4, NT5M, NTF4, NTHL1, NTNG1, NTRK3, NUAK2, NUCB2, NUDCD1, NUDT14, NUDT18, NUDT2, NUDT22, NUF2, NUP107, NUP62CL, NUPR1, NUPR2, NUSAP1, NXPE1, NXPH4, OAS3, OASL, OAZ3, OBP2B, OCEL1, ODAD3, OGFOD2, OGFOD3, OIP5, OLFM3, OLFML2B, OLIG2, OLR1, ORC1, ORM1, ORM2, OSBPL3, OSBPL7, OSCAR, OSGIN1, OSM, OSMR, OSR1, OSR2, OTOP2, OTOP3, OTUD3, OTX1, OVOL3, OXER1, OXLD1, P2RX2, P2RY6, P4HA3, P4HB, P4HTM, PACC1, PADI2, PAICS, PAIP2B, PAK3, PALM2AKAP2, PALM3, PAOX, PARL, PARPBP, PATL1, PAX8, PAX9, PBK, PBXIP1, PC, PCARE, PCDH15, PCDH9, PCDHA3, PCDHB13, PCDHB8, PCDHB9, PCMTD2, PCOLCE2, PCSK2, PCYT2, PDE3A, PDE3B, PDE4B, PDE9A, PDGFB, PDGFD, PDGFRB, PDIA2, PDILT, PDP1, PDPN, PDXK, PDZD4, PDZD8, PEBP4, PEMT, PES1, PET100, PEX11G, PEX16, PEX5L, PFDN5, PFKL, PGA3, PGA4, PGA5, PGAM2, PGAP6, PGC, PGF, PGLS, PGLYRP2, PGM2, PGPEP1, PHGDH, PHGR1, PHPT1, PHYHD1, PI16, PI3, PIANP, PICK1, PIERCE2, PIGQ, PIGW, PIH1D1, PIK3AP1, PILRA, PIN1, PINK1, PIR, PIWIL1, PKD2L1, PKDCC, PKIB, PKP1, PLA2G1B, PLA2G2F, PLA2G4A, PLA2G7, PLAAT2, PLAC9, PLAU, PLAUR, PLCXD2, PLCXD3, PLD5, PLEK, PLEKHG1, PLEKHG4, PLEKHH3, PLEKHJ1, PLEKHS1, PLIN1, PLIN4, PLIN5, PLK2, PLK4, PLLP, PLP1, PLPP4, PLPPR5, PLSCR1, PLXDC2, PLXNA1, PLXNA3, PM20D1, PMAIP1, PMCH, PMEPA1, PMF1-BGLAP, PMM1, PMVK, PNKD, PNKP, PNLDC1, PNMA6A, PNPLA1, PNPLA7, PODXL, POF1B, POGLUT2, POLD4, POLE4, POLL, POLN, POLR1G, POLR2I, POLR2L, POLRMT, POMGNT1, POMK, POMZP3, POTEF, POU3F3, PPCDC, PPFIBP2, PPIAL4G, PPP1CA, PPP1R16A, PPP1R1A, PPP1R36, PPP1R3C, PPP2R3A, PQBP1, PRAC2, PRADC1, PRAME, PRDX2, PRDX5, PRKAA2, PRKCG, PRKDC, PRLHR, PROK2, PRPH, PRR16, PRR4, PRR5-ARHGAP8, PRR5L, PRR7, PRRG1, PRRG2, PRRG3, PRRT4, PRRX1, PRSS1, PRSS2, PRSS21, PRSS22, PRSS33, PRSS51, PRSS8, PRX, PSAPL1, PSCA, PSMB10, PSPN, PSTPIP2, PTF1A, PTGDR2, PTGER3, PTGS2, PTH1R, PTK7, PTOV1, PTPN12, PTPRN, PTPRO, PTPRQ, PTPRS, PTPRU, PUS7, PWWP3B, PXMP2, PYGB, QSOX1, QSOX2, R3HCC1, RAB11FIP2, RAB17, RAB24, RAB26, RAB27A, RAB31, RAB37, RAB3A, RABAC1, RACGAP1, RADIL, RAET1L, RANBP3L, RAP1GAP, RAP2A, RAPGEF3, RARRES1, RASA4B, RASD1, RASGEF1A, RASSF7, RBM11, RBP2, RBP7, RBPJL, RBPMS2, RCC2, RCOR2, RDH12, RECQL, RECQL5, REEP1, RELL2, RELT, REP15, RERGL, RFC3, RFNG, RFX5, RGMB, RGN, RGS11, RILP, RIMS3, RIMS4, RIPK2, RNASE1, RNASE2, RNASE4, RNASEH2C, RNASET2, RNF144A, RNF152, RNF181, RNF207, RNF212, RNPEPL1, ROBO2, ROGDI, ROMO1, RPL13, RPL13A, RPL17, RPL18, RPL18A, RPL27A, RPL3, RPL32, RPL34, RPL35, RPL36AL, RPL5, RPL8, RPL9, RPLP0, RPLP1, RPLP2, RPP40, RPRM, RPRML, RPS10, RPS11, RPS15, RPS19BP1, RPS28, RPS3A, RPS5, RPS6, RPS6KA6, RPS6KB2, RPS6KL1, RPS9, RPSA, RRM2, RRP8, RUMY1, RUMY2, RUMY4, RUNDC3A, RXFP4, RXRG, S100A13, S100A3, S100G, S100P, SAA2, SAA2-SAA4, SACK1B, SACK1D, SACK1F, SACS, SAGE1, SALL4, SAMM50, SAMSN1, SAPCD2, SARDH, SARS2, SAT2, SATB2, SAXO4, SBSPON, SCAND1, SCARA5, SCARF2, SCG3, SCGB3A1, SCGN, SCML1, SCN4A, SCNN1B, SCNN1D, SCNN1G, SCRN2, SCT, SCTR, SCUBE2, SDF2L1, SDHA, SDHAF1, SDS, SDSL, SEC11C, SELE, SELENBP1, SELL, SEMA3A, SEMA3B, SEMA6B, SEMA6C, SERF2, SERGEF, SERPINA4, SERPINA5, SERPINB2, SERPINB9, SERPINE1, SERPINH1, SERPINI1, SERTAD3, SERTM1, SESTD1, SEZ6L, SF3B5, SFRP4, SFRP5, SFTPD, SGCG, SGF29, SGK1, SGSM3, SH2D2A, SH2D5, SH3GL2, SH3GL3, SH3RF2, SH3TC2, SHC2, SHISA6, SIDT2, SIGLEC11, SIGLEC12, SIL1, SIM1, SIPA1L2, SIRPA, SIRPB1, SIRT4, SKA3, SKI, SLC10A4, SLC11A1, SLC13A5, SLC14A1, SLC15A1, SLC16A3, SLC16A6, SLC17A8, SLC1A2, SLC22A31, SLC25A1, SLC25A18, SLC25A26, SLC25A32, SLC25A34, SLC25A4, SLC25A48, SLC26A4, SLC26A7, SLC27A5, SLC28A1, SLC28A3, SLC2A1, SLC2A12, SLC2A2, SLC2A4, SLC35F2, SLC35F3, SLC35G1, SLC35G5, SLC38A3, SLC39A10, SLC43A3, SLC44A2, SLC4A11, SLC4A2, SLC51A, SLC51B, SLC5A5, SLC5A7, SLC5A9, SLC6A14, SLC6A19, SLC6A4, SLC7A1, SLC7A10, SLC7A3, SLC7A8, SLC7A9, SLC9A1, SLC9A3, SLC9A4, SLCO4A1, SLITRK4, SLITRK5, SMARCD3, SMDT1, SMIM1, SMIM10L2A, SMIM10L2B, SMIM11, SMIM22, SMIM24, SMIM5, SMKR1, SMLR1, SMOC1, SMPD1, SMPDL3B, SMUG1, SNAI3, SNCG, SNRNP25, SNRPD2, SNRPN, SNTA1, SNX10, SOD2, SORBS2, SORCS3, SOST, SOSTDC1, SOWAHA, SOX10, SOX9, SP6, SPAG4, SPARC, SPATC1L, SPDYC, SPHK1, SPIN4, SPINK2, SPNS2, SPON2, SPP1, SPRR1B, SPRR2F, SPSB3, SPX, SRCIN1, SREK1IP1, SRPX, SRRM4, SSBP3, SSNA1, SSR4, SSTR2, SSTR5, ST6GALNAC1, STAP2, STARD10, STAT1, STC2, STEAP1, STIL, STIMATE-MUSTN1, STK11, STK31, STK32B, STKLD1, STOML1, STRA6, STRIP2, STUB1, STX12, STX1A, STX8, STXBP2, SUCLG2, SUCNR1, SULF1, SULF2, SULT1A1, SULT1A2, SULT2A1, SURF1, SURF2, SUSD2, SUSD4, SVOPL, SYMPK, SYN2, SYNGR1, SYNJ2BP-COX16, SYP, SYT4, SYT9, SYTL1, SYTL3, TACSTD2, TAF4, TAFA5, TAMALIN, TBC1D17, TBCD, TBL1Y, TBL3, TCAP, TCEA2, TCEA3, TCEAL2, TCF25, TCN2, TDO2, TDRD5, TDRD6, TDRD9, TEAD4, TEN1, TEX264, TFAP2A, TFAP2C, TFF1, TFPI2, TFPT, TGFBI, TGIF1, THAP3, THAP4, THAP7, THBS1, THBS2, THBS4, THNSL2, THOC5, THRB, THRSP, THSD4, THY1, TICRR, TIGAR, TIMELESS, TIMM13, TLE5, TLR2, TLR4, TM4SF19, TM6SF2, TM7SF2, TMC4, TMED1, TMED3, TMED6, TMEFF2, TMEM120A, TMEM132A, TMEM132C, TMEM134, TMEM141, TMEM158, TMEM160, TMEM171, TMEM185B, TMEM191C, TMEM196, TMEM208, TMEM219, TMEM222, TMEM229A, TMEM238, TMEM256, TMEM37, TMEM54, TMEM61, TMEM82, TMEM86B, TMEM91, TMEM92, TMPRSS15, TMPRSS2, TMPRSS6, TMT1A, TMUB1, TNFAIP2, TNFAIP3, TNFAIP6, TNFRSF10A, TNFRSF10B, TNFRSF11B, TNFRSF12A, TNFRSF17, TNFRSF18, TNFRSF25, TNFRSF8, TNFSF11, TNFSF12-TNFSF13, TNFSF15, TNFSF4, TNFSF9, TNS4, TNXB, TP53I11, TP53I13, TP73, TPCN2, TPD52L1, TPGS1, TPRN, TPX2, TRAPPC2L, TRAPPC5, TRAPPC6A, TRDN, TREH, TREM1, TREM2, TREX1, TRIB3, TRIM29, TRIM31, TRIM36, TRIM50, TRIM59, TRIM73, TRIM74, TRIP13, TRPM3, TRPV6, TSPO, TSR3, TST, TSTD1, TTC36, TTR, TTYH3, TUBA8, TUBAL3, TUBB3, TUBB4A, TUBGCP2, TWIST1, TXN2, TXNL4A, TXNRD2, U2AF1L4, UBA52, UBALD2, UBB, UBD, UBE2C, UBE2QL1, UBE2T, UBE2U, UBFD1, UBL7, UBXN1, UBXN10, UBXN6, UCN2, UGT2B15, UHRF1, ULBP2, UMOD, UNC5D, UNC79, UPF2, UQCC2, UQCC3, UQCR10, UQCR11, UQCRC1, UQCRQ, URAD, URB2, URGCP-MRPS24, UROS, USE1, USP2, USP53, VAMP8, VANGL1, VEGFB, VILL, VPS28, VSIG2, VSNL1, VSTM2A, WBP1, WDR13, WDR18, WDR25, WDR72, WDR83, WDR83OS, WDR86, WFDC3, WFIKKN1, WIPF3, WNK3, WNT2, WNT5A, WNT6, WNT7B, WRAP53, WSCD2, XAB2, XIRP1, XKR4, XPA, XPOT, XYLT2, YBEY, YEATS2, YIF1A, YJEFN3, YWHAG, ZBTB12, ZBTB16, ZBTB48, ZBTB7C, ZC3HAV1L, ZDHHC4, ZFAND2A, ZFAND2B, ZFHX3, ZFTRAF1, ZG16, ZIC2, ZMAT5, ZNF205, ZNF217, ZNF225, ZNF239, ZNF264, ZNF32, ZNF358, ZNF367, ZNF385B, ZNF414, ZNF418, ZNF444, ZNF467, ZNF469, ZNF524, ZNF57, ZNF579, ZNF581, ZNF625, ZNF653, ZNF662, ZNF682, ZNF688, ZNF703, ZNF837, ZNHIT1, ZNHIT2, ZP1, ZSWIM4, ZWILCH
Column: 13059_2022_2828_MOESM5_ESM.xlsx-Sheet1-Table_S4_Differential_expression_of_malignant_and_non-malignant_bulk_RNA-seq_samples
Caption: from bulk RNA-seq data between the matched non-malignant and malignant bulk samples (Additional file **5**)  Additional file 5: Table S4. Differential expression of malignant and non-malignant bulk RNA-seq samples

Paper: PMC9773611 (part 1 of 3)
